Paper: PMC8718978 (part 1 of 4)
Gene lists read by software from the paper's tables and supplementary files (Rummagene). Names were converted to human gene symbols, whatever the organism studied; row order is not kept.

Column: mmc2.xlsx-significantly_regulated_protein-Gene_names
Caption: Table S1: Proteomic data-H9, related toFigure 2
Genes (2228): AAAS AARS1 AARS2 AASDHPPT AASS AATF ABCB7 ABCD1 ABCD3 ABCE1 ABCF1 ABCF2 ABCF3 ABHD10 ABHD12 ABI1 ABRACL ABT1 ACAA1 ACAA2 ACAD8 ACAD9 ACADSB ACADVL ACAT1 ACAT2 ACBD3 ACO2 ACOT13 ACOT7 ACOT9 ACP1 ACSL3 ACTG1 ACTN1 ACTN4 ACTR1A ACTR2 ACTR3 ADAM10 ADAR ADD2 ADD3 ADH5 ADNP ADSL ADSS2 AFDN AFG3L2 AGPAT1 AGPAT5 AGPS AGRN AHCTF1 AHCY AHCYL2 AHSA1 AIF1L AIFM1 AIMP1 AK2 AK3 AK4 AKAP12 AKAP8L AKAP9 AKR1B1 ALB ALDH18A1 ALDH1B1 ALDH2 ALDH4A1 ALDH6A1 ALDH7A1 ALDH9A1 ALDOC ALG1 ALG11 ALG3 ALG5 ALPL ALYREF ANAPC1 ANAPC7 ANK3 ANP32A ANP32B ANP32E ANXA11 ANXA6 ANXA7 AP1B1 AP1G1 AP1M1 AP1M2 AP2A1 AP2A2 AP2M1 AP2S1 AP3B1 AP3D1 APEH APEX1 API5 APMAP APOBEC3C APOE APOO APP APRT AQR ARAP1 ARF4 ARF5 ARF6 ARFGAP1 ARFGEF1 ARHGAP1 ARID1A ARID1B ARID3B ARL1 ARL3 ARL6IP5 ARL8A ARL8B ARMCX1 ARMCX2 ARMCX3 ARPC1B ARPC2 ARPC3 ARPC5 ARPC5L ASAH1 ASF1A ASH2L ASMTL ASNS ATAD1 ATAD3A ATAD3B ATG3 ATL2 ATL3 ATM ATP11C ATP12A ATP13A1 ATP1A1 ATP1A3 ATP1B1 ATP1B3 ATP2A2 ATP2B1 ATP5F1C ATP5F1D ATP5IF1 ATP5ME ATP5MF ATP5MG ATP5MK ATP5PD ATP5PF ATP5PO ATP6AP2 ATP6V0A2 ATP6V0C ATP6V0D1 ATP6V1A ATP6V1B2 ATP6V1C1 ATP6V1E1 ATP6V1F ATP6V1G1 ATP6V1H ATPAF1 ATXN10 ATXN2L AURKA AURKB B2M BAG2 BANF1 BASP1 BAZ1A BAZ1B BAZ2A BCAP31 BCAS2 BCAT1 BCCIP BCKDHB BCLAF1 BEND3 BIRC5 BLM BLMH BLVRA BMS1 BOD1L1 BOP1 BPNT2 BPTF BRD3 BRD4 BRK1 BST2 BTF3 BTF3L4 BUB3 BUD31 BYSL BZW2 C1QBP C1orf122 CA14 CAB39 CACNA2D1 CACYBP CAD CALD1 CALU CAMKV CAND1 CANX CAP1 CAPN1 CAPN5 CAPNS1 CAPRIN1 CAPZA1 CAPZA2 CAPZB CARHSP1 CARM1 CARS1 CASK CBR1 CBX1 CBX2 CBX3 CCAR1 CCAR2 CCDC134 CCDC137 CCDC47 CCDC51 CCDC6 CCDC86 CCDC90B CCNH CCNK CCT3 CCT4 CCT6A CCT7 CCT8 CD276 CD2BP2 CD59 CD63 CD81 CD9 CDC123 CDC23 CDC40 CDC50A CDC5L CDC73 CDCA5 CDCA7L CDCA8 CDH1 CDH3 CDK5RAP3 CDK7 CDK9 CDKAL1 CDS2 CEBPZ CECR2 CELF1 CENPF CENPV CEP290 CERS2 CETN2 CGN CGNL1 CHAF1A CHAF1B CHAMP1 CHCHD1 CHCHD3 CHCHD4 CHD4 CHERP CHID1 CHMP1A CHMP4B CHORDC1 CHTOP CIAPIN1 CIP2A CIRBP CISD2 CKAP4 CKAP5 CKS2 CLASP1 CLCC1 CLDN12 CLDN6 CLDN7 CLIC1 CLIC4 CLINT1 CLPB CLPTM1 CLPTM1L CLTA CLTC CLU CLUH CMAS CMC2 CMTM6 CNBP CNDP2 CNIH4 CNN2 CNN3 CNOT1 CNOT12 CNOT9 CNP CNPY2 COA7 COIL COL18A1 COL4A2 COL6A1 COLGALT1 COPA COPB1 COPB2 COPE COPG2 COPS2 COPS3 COPS4 COPS5 COPS6 COPS8 COPZ1 COQ6 CORO1C CORO2A COTL1 COX15 COX17 COX4I1 COX5A COX5B COX6B1 COX6C COX7A2 COX7A2L COX7C COXFA4 CPD CPNE3 CPOX CPSF1 CPSF2 CPSF3 CPSF4 CPSF6 CPSF7 CPT2 CPVL CRABP1 CRABP2 CREB1 CRMP1 CROCC CRTAP CRYZ CS CSE1L CSNK1E CSNK2A2 CSRP1 CSRP2 CSTB CSTF1 CSTF2 CSTF2T CSTF3 CTBP1 CTBP2 CTCF CTNNA1 CTNNA2 CTNNB1 CTNNBL1 CTPS1 CTPS2 CTSB CTSC CUL1 CUL2 CUL3 CUL4A CUL4B CUTA CXADR CYB5A CYB5R3 CYC1 CYCS CYFIP1 CYP2S1 CYP51A1 CYSTM1 CZIB DAD1 DAG1 DAP3 DARS1 DARS2 DBI DBN1 DBT DCAF13 DCAKD DCPH1 DCPS DCTN5 DCTPP1 DCXR DDB1 DDOST DDRGK1 DDX1 DDX10 DDX17 DDX18 DDX21 DDX23 DDX24 DDX27 DDX31 DDX3X DDX41 DDX42 DDX46 DDX49 DDX51 DDX52 DDX54 DDX56 DDX6 DEGS1 DEK DENR DERL1 DERL2 DFFA DHCR7 DHODH DHTKD1 DHX15 DHX29 DHX30 DHX36 DHX37 DHX9 DIABLO DIAPH1 DIDO1 DIMT1 DIPK2A DKC1 DLAT DLD DLG3 DLST DMAC1 DMAP1 DNAAF5 DNAJA2 DNAJA3 DNAJB1 DNAJB11 DNAJB6 DNAJC10 DNAJC11 DNAJC16 DNAJC19 DNAJC2 DNAJC3 DNAJC7 DNAJC8 DNASE2 DNM1L DNM2 DNMT1 DNMT3A DNMT3B DNTTIP2 DPF2 DPM1 DPM3 DPPA4 DPYSL2 DPYSL3 DRG1 DRG2 DSG2 DTD1 DUT DYNC1H1 DYNC1I2 DYNLL2 DYNLT1 EBNA1BP2 EBP ECH1 ECHDC1 ECHS1 ECI2 EDC4 EDF1 EDIL3 EEA1 EEF1D EEF1G EEF2 EFHD2 EHD4 EHMT1 EHMT2 EI24 EIF1AX EIF2A EIF2AK2 EIF2B1 EIF2B2 EIF2S1 EIF2S2 EIF3D EIF3E EIF3F EIF3G EIF3I EIF3K EIF3L EIF3M EIF4A1 EIF4A2 EIF4B EIF4E EIF4G1 EIF5 EIF5B EIF6 ELAC2 ELAVL1 ELOA ELOB ELOC ELOVL1 ELOVL5 EMC1 EMC10 EMC2 EMC3 EMD EMG1 EML4 ENAH ENO1 ENO2 ENOPH1 ENPP1 ENY2 EP400 EPB41 EPB41L2 EPB41L5 EPCAM EPHA1 EPHA2 EPHB4 EPHX1 EPN1 EPPK1 EPRS1 EPS15L1 ERAL1 ERC1 ERG28 ERGIC1 ERH ERLIN1 ERLIN2 ERO1A ERP44 ESD ESF1 ESRP1 ESYT2 ETF1 ETFA ETFB ETHE1 EWSR1 EXOC4 EXOSC1 EXOSC10 EXOSC2 EXOSC3 EXOSC4 EXOSC5 EXOSC6 EXOSC7 EXOSC9 F11R FABP3 FABP5 FADS1 FADS2 FAF2 FAHD1 FAM162A FAM3C FANCI FAR1 FARS2 FARSB FASN FASTKD4 FASTKD5 FAT3 FAU FBL FBXO2 FDFT1 FDPS FDXR FEN1 FGF2 FH FIP1L1 FIS1 FKBP1A FKBP2 FKBP3 FKBP4 FLAD1 FLOT1 FLVCR1 FNBP1L FOXRED1 FSCN1 FSTL1 FTH1 FTSJ3 FUBP1 FUS FXR1 FZD7 G3BP2 G6PD GADD45GIP1 GALNT2 GALNT7 GAP43 GART GATAD2A GATD3 GBA1 GCDH GCSH GDI1 GDI2 GEMIN4 GEMIN5 GET3 GFM1 GFPT1 GFPT2 GFUS GGH GIPC1 GJA1 GLA GLB1 GLDC GLG1 GLOD4 GLRX3 GLRX5 GLS GM2A GMFB GMPS GNA13 GNAI1 GNAI3 GNAO1 GNAQ GNB1 GNB2 GNG2 GNG5 GNL2 GNL3 GNPDA1 GOLGA2 GOLGA5 GOLGB1 GOLIM4 GOLPH3 GORASP2 GOSR1 GOSR2 GOT2 GPAA1 GPATCH4 GPC4 GPD2 GPRC5B GPS1 GPT2 GPX1 GPX4 GPX8 GRB2 GRHPR GRN GRPEL1 GRSF1 GSPT1 GSTZ1 GTF2F1 GTF2F2 GTF3C2 GTF3C3 GTF3C4 GTF3C5 GTPBP1 GTPBP10 GTPBP4 GYG1 H1-0 H1-1 H1-10 H1-2 H1-3 H1-5 H2AX H3-7 HACD3 HACL1 HACL2 HADH HADHA HADHB HARS2 HAT1 HBS1L HCFC1 HDAC1 HDAC2 HDGF HDGFL2 HDGFL3 HDHD5 HDLBP HEATR1 HELLS HEXA HEXB HGS HIBCH HIGD1A HINT1 HINT2 HIP1 HK1 HLA-A HM13 HMGA1 HMGA2 HMGB2 HMGB3 HMGCS1 HMOX1 HMOX2 HNRNPA0 HNRNPA3 HNRNPAB HNRNPC HNRNPDL HNRNPH1 HNRNPH2 HNRNPK HNRNPL HP1BP3 HPDL HPRT1 HSBP1 HSD17B10 HSD17B12 HSD17B4 HSDL1 HSDL2 HSP90AB1 HSPA13 HSPA2 HSPA8 HSPBP1 HSPD1 HSPE1-MOB4 HSPH1 HUWE1 HYOU1 IARS2 ICMT IDE IDH2 IDH3A IDH3B IER3IP1 IFI30 IFITM1 IGF2BP1 IGF2BP2 IGF2BP3 IGF2R IGFBP2 IGSF8 ILF2 ILF3 IMMT IMP3 IMP4 IMPDH2 INCENP INTS3 IPO4 IPO7 IPO9 IQGAP2 ISOC2 IST1 ISY1 ISYNA1 ITGA6 ITGAV ITGB1 ITGB5 ITGB6 ITM2C ITSN1 IVD IWS1 JAGN1 JARID2 JMJD1C JPT1 JUP KARS1 KAT7 KATNAL2 KDM1A KEAP1 KGD4 KHDRBS1 KHDRBS3 KHSRP KIF11 KIF1A KIF20A KIF22 KIF23 KIF2A KIF2C KIN KNL1 KNOP1 KPNA1 KPNA2 KPNA3 KPNA4 KPNB1 KRAS KRR1 KTN1 L1TD1 L2HGDH LAMA1 LAMB1 LAMB2 LAMC1 LAMP1 LAMP2 LAMTOR1 LAMTOR2 LAMTOR3 LAMTOR4 LAMTOR5 LANCL2 LARP1 LARP4 LARS1 LARS2 LAS1L LASP1 LBR LCLAT1 LDHB LEMD2 LEMD3 LETM1 LGALS1 LGALS3BP LGMN LIG3 LIMA1 LIMS1 LIN28A LIN28B LIN7C LLGL1 LLGL2 LMAN1 LMAN2 LMNA LMNB1 LMNB2 LONP1 LPCAT3 LRBA LRP1 LRPAP1 LRPPRC LRRC40 LRRC47 LRRC59 LRRC8A LRRN1 LSG1 LSM14A LSM14B LSM2 LSM3 LSM4 LSM5 LSM6 LSM7 LSM8 LSR LSS LTA4H LUC7L2 LUZP1 LYAR LYPLA1 LYPLA2 LYRM7 M6PR MACF1 MACROH2A1 MAD1L1 MAD2L1 MAGED2 MAGI1 MAGOH MAGT1 MAK16 MAN2A1 MAN2B1 MANF MAP1S MAP2K1 MAP2K6 MAP4 MAPK1 MAPK15 MAPK1IP1L MAPRE1 MARCKS MARCKSL1 MAT2A MAT2B MATR3 MAVS MBD3 MBOAT7 MCAM MCAT MCCC2 MCFD2 MCL1 MCM2 MCM3AP MCM4 MCM5 MCM6 MCM7 MCTS1 MCU MDC1 MDH2 MDN1 ME2 MESD METAP2 METTL3 MFAP1 MFGE8 MFN2 MGME1 MGST1 MGST3 MIA3 MICOS13 MICU2 MIEF1 MIF MINPP1 MIPEP MIX23 MKI67 MLEC MMGT1 MMS19 MMUT MORC2 MORF4L1 MORF4L2 MOV10 MPHOSPH10 MPST MPZL1 MRE11 MRM1 MRPL1 MRPL11 MRPL13 MRPL14 MRPL15 MRPL16 MRPL18 MRPL19 MRPL2 MRPL20 MRPL21 MRPL22 MRPL24 MRPL28 MRPL3 MRPL32 MRPL33 MRPL34 MRPL35 MRPL37 MRPL38 MRPL39 MRPL4 MRPL40 MRPL41 MRPL42 MRPL43 MRPL44 MRPL45 MRPL46 MRPL47 MRPL48 MRPL49 MRPL50 MRPL53 MRPL54 MRPL55 MRPL58 MRPL9 MRPS10 MRPS11 MRPS14 MRPS15 MRPS16 MRPS18A MRPS18B MRPS2 MRPS21 MRPS22 MRPS23 MRPS24 MRPS25 MRPS26 MRPS27 MRPS28 MRPS30 MRPS31 MRPS34 MRPS35 MRPS5 MRPS6 MRPS7 MRPS9 MRRF MRS2 MSH2 MSMO1 MTA1 MTA2 MTAP MTCH2 MTDH MTHFD1 MTHFD1L MTHFD2 MTPAP MTREX MTX1 MTX2 MYBBP1A MYDGF MYEF2 MYH10 MYH14 MYH9 MYL6 MYO1B MYO1C MYO1E NAA10 NAA50 NAE1 NAF1 NAP1L1 NAP1L4 NAPA NARS1 NARS2 NASP NAT10 NCAM2 NCAPD2 NCAPG NCAPH NCBP1 NCKAP1 NCLN NCOA5 NCSTN NDC1 NDUFA10 NDUFA11 NDUFA12 NDUFA13 NDUFA2 NDUFA3 NDUFA5 NDUFA6 NDUFA7 NDUFA8 NDUFA9 NDUFAB1 NDUFAF1 NDUFAF2 NDUFAF3 NDUFAF4 NDUFAF7 NDUFB1 NDUFB10 NDUFB11 NDUFB3 NDUFB4 NDUFB5 NDUFB6 NDUFB7 NDUFB9 NDUFS1 NDUFS2 NDUFS4 NDUFS5 NDUFS8 NDUFV1 NDUFV2 NECTIN2 NEFM NELFB NENF NES NEU1 NFU1 NGDN NHERF1 NHP2 NID1 NIFK NIP7 NIPSNAP1 NIPSNAP2 NLE1 NLN NLRP2 NME1 NMT1 NNT NOA1 NOC2L NOC3L NOC4L NOL10 NOL11 NOL6 NOL7 NOL9 NOLC1 NOM1 NONO NOP10 NOP14 NOP16 NOP2 NOP53 NOP56 NOP58 NPC1 NPC2 NPEPPS NPM1 NPM3 NRAS NSDHL NSF NSFL1C NSUN2 NT5DC2 NUCB1 NUCLEOLIN NUDCD1 NUDT1 NUDT16L1 NUDT5 NUFIP2 NUP107 NUP133 NUP153 NUP155 NUP160 NUP188 NUP205 NUP210 NUP35 NUP37 NUP43 NUP54 NUP58 NUP85 NUP88 NUP93 NUP98 NUSAP1 NUTF2 NVL NXF1 NXN OAT OBSCN OCIAD1 OCIAD2 OCLN OGA OGDH OGT OPA1 ORC3 OSBP OTUD6B OXA1L OXSR1 P3H1 P4HA1 P4HB PA2G4 PABPC1 PABPC4 PABPN1 PACSIN2 PACSIN3 PAF1 PAFAH1B1 PAFAH1B3 PAICS PAIP1 PAK1 PAK1IP1 PAPOLA PAPSS1 PARD3 PARN PARP1 PAWR PBDC1 PBRM1 PCBP1 PCBP2 PCCA PCCB PCDH1 PCK2 PCM1 PCMT1 PCNA PCNP PCYOX1 PCYOX1L PDAP1 PDCD11 PDCD5 PDCD6 PDCD6IP PDHB PDHX PDIA3 PDIA5 PDIA6 PDK2 PDK3 PDLIM5 PDPR PDS5A PDS5B PDXDC1 PDZD11 PELP1 PES1 PEX14 PFAS PFDN1 PFDN2 PFDN4 PFDN5 PFDN6 PFKL PFKM PFKP PFN1 PFN2 PGAM5 PGD PGM1 PGM2 PGM2L1 PGM3 PGP PGRMC1 PGRMC2 PHB2 PHF5A PHF6 PHIP PICALM PIGS PIGT PIK3C2A PINX1 PIPOX PISD PITPNB PITRM1 PKP2 PLAA PLBD1 PLBD2 PLCB3 PLCH1 PLD3 PLEKHA5 PLIN3 PLK1 PLOD1 PLPP3 PLRG1 PLS3 PMAIP1 PMM2 PMPCA PNN PNO1 PNPT1 PODXL POFUT1 POGLUT2 POGZ POLD1 POLD3 POLDIP2 POLDIP3 POLR1A POLR1B POLR1C POLR1E POLR1F POLR1G POLR2A POLR2B POLR2C POLR2D POLR2E POLR2G POLR2H POLR2I POLR2L POLRMT POP1 PPA2 PPHLN1 PPIC PPIF PPIG PPIH PPIL1 PPIL3 PPIL4 PPM1B PPM1G PPOX PPP1CA PPP1CC PPP1R10 PPP1R12A PPP1R8 PPP2CA PPP2R1A PPP2R2A PPP4R2 PPP4R3B PPP5C PPP6C PPT1 PPWD1 PQBP1 PRAF2 PRCC PRCP PRDX1 PRDX3 PREB PREP PRIM1 PRIM2 PRKAR2A PRKAR2B PRKCI PRKCSH PRKDC PRKRA PRMT5 PROCR PRODH PRORP PRPF19 PRPF3 PRPF31 PRPF38A PRPF4 PRPF40A PRPF6 PRPF8 PRPS1 PRPSAP2 PRRC1 PRRC2A PRRC2C PRSS8 PRXL2A PSAP PSAT1 PSIP1 PSMA2 PSMA3 PSMA4 PSMA5 PSMA6 PSMA7 PSMB1 PSMB2 PSMB3 PSMB4 PSMB5 PSMB6 PSMB7 PSMC1 PSMC2 PSMC3 PSMC4 PSMC5 PSMD1 PSMD10 PSMD11 PSMD12 PSMD13 PSMD14 PSMD3 PSMD4 PSMD5 PSMD6 PSMD7 PSME1 PSMF1 PSMG1 PSPC1 PSPH PTBP1 PTBP2 PTCD3 PTGES2 PTGES3 PTK7 PTMS PTPA PTPN1 PTPRZ1 PTRH2 PUF60 PUM1 PUM3 PUS1 PUS7 PWP1 PWP2 PWWP2A PXDN PYCARD PYGB PYGL PYM1 QDPR QKI QRSL1 RAB10 RAB11FIP1 RAB14 RAB18 RAB1A RAB21 RAB23 RAB34 RAB35 RAB3A RAB3B RAB3GAP2 RAB5A RAB5B RAB5C RAB6A RAB7A RAB8A RAB9A RABL3 RACK1 RAD18 RAD21 RAD23B RAD50 RAE1 RAI14 RALA RALY RAN RANBP1 RANBP2 RANGAP1 RAP1B RAP2C RARS1 RAVER1 RBBP4 RBBP6 RBBP7 RBM12B RBM14 RBM15 RBM17 RBM19 RBM22 RBM25 RBM26 RBM28 RBM34 RBM42 RBM6 RBMX RBMX2 RBMXL1 RBPMS2 RBX1 RCC1 RCC1L RCC2 RCL1 RCN2 RCN3 RCOR1 RCOR2 RDH11 RDX RECQL REEP5 REPS1 RER1 REXO2 REXO4 RFC2 RFC3 RFC4 RFC5 RGPD3 RHEB RHOT1 RHOT2 RIDA RIF1 RMDN1 RMP64 RNF2 RNF20 RNMT RNPEP RO60 ROMO1 RP2 RPA1 RPA2 RPA3 RPAP3 RPF2 RPL10 RPL10A RPL11 RPL13 RPL14 RPL15 RPL18 RPL18A RPL19 RPL21 RPL22 RPL22L1 RPL23 RPL23A RPL26L1 RPL27 RPL28 RPL29 RPL30 RPL31 RPL32 RPL34 RPL35A RPL36 RPL37A RPL38 RPL4 RPL5 RPL6 RPL7L1 RPL8 RPL9 RPLP1 RPLP2 RPN1 RPN2 RPP30 RPRD1B RPRD2 RPS11 RPS12 RPS13 RPS14 RPS15 RPS15A RPS16 RPS17 RPS18 RPS19 RPS2 RPS20 RPS21 RPS23 RPS24 RPS25 RPS27L RPS28 RPS29 RPS3 RPS3A RPS4X RPS5 RPS6 RPS6KA1 RPS7 RPS8 RPS9 RPSA RRAS2 RRBP1 RRM1 RRP1 RRP12 RRP15 RRP1B RRP36 RRP7A RRP9 RRS1 RSF1 RSL1D1 RSU1 RTCB RTN3 RTN4 RTRAF RUVBL1 RUVBL2 S100A10 S100A13 SACM1L SAE1 SAFB SAFB2 SALL2 SALL4 SAMM50 SAP130 SAP18 SAP30BP SARS2 SART1 SART3 SCAMP1 SCAMP2 SCAMP3 SCAMP4 SCARB1 SCD SCFD1 SCO1 SCP2 SCPEP1 SCRIB SDAD1 SDCBP SDF2 SDF4 SDHA SDHB SDHC SEC13 SEC22B SEC23B SEC23IP SEC24C SEC61A1 SEC61B SEC61G SEC63 SEH1L SEMA4C SEMA6A SEPHS1 SERPINB9 SERPINH1 SET SF1 SF3A1 SF3A2 SF3A3 SF3B1 SF3B3 SF3B4 SF3B5 SF3B6 SFN SFPQ SFXN1 SGPL1 SGTA SH3GL1 SIN3A SIN3B SINHCAF SIRT3 SKIC8 SKP1 SLC16A1 SLC1A5 SLC25A1 SLC25A10 SLC25A11 SLC25A12 SLC25A13 SLC25A24 SLC25A3 SLC25A4 SLC25A5 SLC25A6 SLC29A1 SLC2A1 SLC30A1 SLC30A7 SLC35A4 SLC35F2 SLC38A1 SLC38A2 SLC39A10 SLC39A14 SLC39A7 SLC3A2 SLC44A1 SLC44A2 SLC4A7 SLC6A6 SLC75A1 SLC7A1 SLC7A3 SLIRP SLTM SLX9 SMARCA1 SMARCA4 SMARCA5 SMARCAD1 SMARCB1 SMARCC1 SMARCD1 SMARCD2 SMARCE1 SMC3 SMC4 SMC5 SMC6 SMCHD1 SMIM20 SMNDC1 SMPD4 SMS SMU1 SNAP23 SND1 SNRNP200 SNRPA SNRPA1 SNRPB2 SNRPC SNRPD1 SNRPD2 SNRPD3 SNRPE SNRPF SNU13 SNW1 SNX2 SNX3 SNX5 SNX6 SOD2 SON SORL1 SORT1 SPARC SPC25 SPCS1 SPCS2 SPCS3 SPINT1 SPINT2 SPOUT1 SPPL2A SPRYD4 SPTAN1 SPTBN1 SPTLC1 SPTLC2 SRI SRM SRP14 SRP19 SRP54 SRP68 SRPRA SRPRB SRRM1 SRRT SRSF1 SRSF10 SRSF7 SRSF9 SSB SSBP1 SSR1 SSR3 SSR4 SSRP1 STAT3 STAU1 STMN1 STOML2 STRAP STRN STT3B STUB1 STX18 STX6 STX7 STXBP2 STXBP3 SUCLG1 SUCLG2 SUGT1 SUMO1 SUOX SUPT16H SUPT4H1 SUPT5H SUPT6H SUPV3L1 SURF4 SURF6 SYAP1 SYNCRIP SYNE1 TACC3 TAF15 TAGLN TAGLN2 TALDO1 TARS1 TARS2 TBCA TBCB TBCD TBL1XR1 TBL2 TBL3 TCEA1 TCERG1 TCOF1 TCP1 TECR TEX10 TF TFAM TFB1M TFB2M TFCP2 TFIP11 TFRC THOC1 THOC2 THOC3 THOC6 THRAP3 THY1 THYN1 TIA1 TIMCC TIMM13 TIMM17B TIMM50 TIMM8A TIMM8B TIMM9 TIMMDC1 TJP2 TLN1 TM9SF2 TM9SF4 TMA16 TMCO1 TMED1 TMED10 TMED4 TMED5 TMED9 TMEM106B TMEM109 TMEM11 TMEM165 TMEM167A TMEM209 TMEM214 TMEM256 TMEM258 TMEM41B TMEM43 TMEM70 TMEM87A TMEM97 TMPO TMT1A TMTC3 TMX2 TMX3 TMX4 TNPO1 TNPO3 TOE1 TOMM20 TOMM40 TOMM5 TOMM6 TOMM70 TOP1 TOP2A TOP2B TOR1AIP1 TOR1AIP2 TP53BP1 TP53I11 TPM1 TPM3 TPP1 TPP2 TPR TPT1 TRAP1 TRIAP1 TRIM24 TRIM28 TRIM33 TRIM71 TRIP12 TRMT10C TRMT1L TRNT1 TRRAP TSFM TSLIG2 TSLIG3A TSLIG3B TSN TSPAN6 TSR1 TST TTC1 TTC19 TTLL12 TTN TUBA1B TUBA1C TUBA4A TUBB2A TUBB3 TUBB6 TUBB8 TUFM TWF2 TXLNA TXLNG TXN TXN2 TXNDC12 TXNDC17 TXNDC9 TXNL4A U2AF2 U2SURP UBA2 UBAP2L UBE2C UBE2G1 UBE2I UBE2L3 UBE2M UBE2O UBE2S UBL5 UBQLN1 UBQLN4 UBR4 UBTF UBXN4 UBXN7 UCHL3 UCHL5 UFL1 UGDH UGGT1 UGP2 UHRF1 UMPS UNC45A UPF1 UQCC2 UQCR10 UQCRB UQCRC1 UQCRC2 UQCRH UQCRQ URB1 URB2 UROD USP10 USP11 USP14 USP36 USP39 USP5 USP7 USP9X UTF1 UTP11 UTP14A UTP15 UTP18 UTP20 UTP3 UTP4 UTP6 UTRN UTS2 VAMP3 VAMP8 VAPA VAPB VARS1 VASP VAT1 VBP1 VDAC1 VDAC2 VDAC3 VIRMA VKORC1 VKORC1L1 VMA12 VPS4B VRK1 VRTN VTA1 VTI1B VWA8 WAPL WARS1 WASF2 WASL WBP11 WDFY1 WDHD1 WDR1 WDR12 WDR18 WDR3 WDR33 WDR36 WDR43 WDR46 WDR5 WDR74 WDR75 WDR77 WDR87 WFS1 WIZ WTAP XPC XPO1 XPO4 XPO5 XPO7 XPOT XRCC1 XRCC5 XRCC6 XRN2 XTBD1 YARS1 YARS2 YBX1 YES1 YIF1B YIPF3 YIPF5 YIPF6 YKT6 YTHDC1 YTHDF2 YWHAG YWHAH YWHAQ YWHAZ ZC3H11A ZC3H14 ZC3H15 ZC3H18 ZC3H4 ZC3HAV1 ZCCHC3 ZCCHC8 ZFR ZMPSTE24 ZMYM3 ZMYM4 ZNF280C ZNF281 ZNF326 ZNF483 ZNF532 ZNF555 ZNF593 ZNF598 ZNF638 ZNF687 ZNRD2 ZRANB2 ZSCAN10 ZW10 ZYX

Column: mmc2.xlsx-protein_only_in_naive_or_primed-Gene_names
Caption: Table S1: Proteomic data-H9, related toFigure 2
Genes (204): AAMP ACAD11 AEBP2 AGA AGL AK1 ALCAM ANOS1 ANXA1 APOA1 ARG2 ARIH1 ARL6IP6 ARSL ASCC1 ATOX1 BCL2L13 BDH1 BRD7 C12orf43 CADM1 CALU CCDC59 CCN2 CD320 CD46 CDA CDC6 CDC7 CDK6 CHMP1B CIT CNOT7 COASY COL4A6 COQ3 CRKL CTSZ DAPK3 DCUN1D1 DDI2 DIAPH3 DNAJC13 DOCK6 DOCK7 DPEP3 EEF1A1 EIF2B3 EPB41L1 EPN2 ERCC2 ERCC3 ERVH48-1 EXOC7 FAIM FAM184B FBLN1 FNTA FYCO1 FZD5 GFM2 GNG12 GPC6 GPKOW GPR143 GSK3B H1-4 H3C1 HEBP2 HEXIM1 HIC2 HLA-A HMGCL HOMER1 HRNR HSD11B2 HVCN1 IGBP1 IMPA1 INTS13 ITPA KCMF1 LACTB LAMA5 LCK LIG1 LIPA MAP7D3 ME1 MED20 MEST MICU1 MID1IP1 MPHOSPH6 MRFAP1 MRPL27 MYO6 NARS1 NDFIP1 NDUFS7 NFYB NIPBL NME4 NOCT NOSIP NRBP1 NSUN4 OLFM2 OSBPL10 OSBPL9 OSTF1 OXNAD1 P3H3 PALM3 PARVA PAXBP1 PBXIP1 PDCD10 PI4K2A PIP4K2C PLOD2 PNPLA6 POP7 PPCS PPDPF PPME1 PPP1R14B PPP2CB PRDM14 PSEN1 PSMG2 PSRC1 PTGFRN PTPN13 PXN QPCTL RAB8B RAP1A RDH14 REEP6 RFLNB RMND1 RNASET2 RNF5 RTCA SBDS SCYL2 SEC23A SELENOT SERF2 SERPINB6 SFRP1 SLC1A3 SLC25A29 SLC30A9 SLC38A5 SLC39A9 SLC44A2 SLC7A8 SLMAP SNAPIN SPART SPEN SPTAN1 SRPK1 SURF1 SYF2 SYNCRIP SYT1 TAMM41 TBC1D23 TCOF1 TEFM TIA1 TIGAR TMEM201 TMEM222 TMEM245 TNKS2 TOM1 TOMM34 TOR1B TPBG TRIP13 TSG101 TTC27 TUBAL3 TWF1 UBE4A UBR4 UBR5 UPP1 USP9Y VAC14 VPS33A VPS45 VPS72 VSNL1 YBX2 ZMAT4 ZNF346 ZNF787 ZPR1 ZWILCH

Column: mmc4.xlsx-phosphosite_identification-Gene_names
Caption: Table S3: Phosphoproteomic data-H9, related toFigure 2
Genes (2177): AAAS AAK1 AATF ABCA1 ABCF1 ABI1 ABL2 ABLIM1 ACACA ACAP2 ACD ACIN1 ACO2 ACOX1 ACSS2 ADAM17 ADAR ADARB2 ADCY2 ADD1 ADD2 ADD3 ADGB ADNP ADSL AEBP2 AFAP1 AFDN AFF4 AGTPBP1 AHCTF1 AHCYL1 AHI1 AHNAK AHSA1 AIF1L AIFM1 AJUBA AKAP1 AKAP11 AKAP12 AKAP13 AKAP17A AKAP8 AKIRIN2 AKT1S1 ALG3 ALG5 ALKBH5 ALPL ALS2 AMER1 AMOT AMOTL1 AMPD2 ANAPC1 ANAPC2 ANAPC4 ANK3 ANKIB1 ANKLE2 ANKRD11 ANKRD17 ANKRD26 ANKS1A ANKZF1 ANLN ANP32B ANTXR1 AP3B1 AP3D1 APBA2 APEH API5 APIP APP APTX ARAP1 ARFGAP1 ARFGAP2 ARFGEF1 ARFGEF2 ARFIP1 ARFIP2 ARHGAP1 ARHGAP11A ARHGAP12 ARHGAP17 ARHGAP21 ARHGAP23 ARHGAP32 ARHGAP35 ARHGAP39 ARHGAP5 ARHGEF1 ARHGEF10 ARHGEF11 ARHGEF16 ARHGEF19 ARHGEF2 ARHGEF26 ARHGEF38 ARHGEF7 ARID1A ARID1B ARID3A ARID3B ARID4A ARID4B ARK2N ARL6IP4 ARMC10 ARMCX3 ARNT ARVCF ASCC3 ASH2L ASMTL ASPM ASPSCR1 ASXL2 ATAD1 ATAD2 ATAD2B ATAD5 ATAT1 ATF2 ATF7IP ATG2B ATG4B ATG9A ATL1 ATN1 ATP11C ATP13A3 ATP1A1 ATP2A2 ATP2B1 ATP6V0A2 ATP8A1 ATP8A2 ATRX ATXN2 ATXN2L ATXN7L3 AUTS2 AXIN1 BACH1 BAG4 BAHD1 BAIAP2 BAIAP2L1 BANF1 BAP1 BARD1 BASP1 BAZ1A BAZ1B BAZ2A BBX BCAR1 BCKDHA BCKDK BCL10 BCL11A BCL2L12 BCL2L13 BCL7B BCL7C BCL9 BCL9L BCLAF1 BCLAF3 BEND3 BET1L BFSP2 BICD1 BICRA BIN1 BIRC6 BLM BLOC1S3 BLTP1 BLZF1 BMP2K BMS1 BNIP2 BNIP3 BNIP3L BOD1L1 BOP1 BPTF BRAF BRAP BRCA1 BRCA2 BRD1 BRD2 BRD3 BRD4 BRD7 BRD8 BRD9 BRIP1 BRMS1L BRPF3 BRWD1 BRWD3 BUB1 BUB1B BUD13 BYSL C12orf43 C17orf75 C19orf47 C1QBP C1orf116 C1orf198 C1orf21 C1orf226 C1orf35 C1orf52 C22orf15 C2CD3 C6orf132 C9orf78 CAAP1 CACHD1 CACTIN CAD CADM4 CADPS CALD1 CAMK2D CAMSAP1 CAMSAP2 CANX CAP1 CAPRIN1 CARD9 CARHSP1 CARMIL1 CARMIL2 CASC3 CASK CASP8AP2 CAST CBARP CBFA2T2 CBS CBX1 CBX3 CC2D1A CCAR1 CCAR2 CCDC120 CCDC137 CCDC14 CCDC167 CCDC177 CCDC40 CCDC6 CCDC61 CCDC71 CCDC73 CCDC8 CCDC82 CCDC86 CCDC88C CCDC9 CCM2 CCND2 CCNH CCNK CCNL1 CCNL2 CCNT2 CCNY CCNYL1 CCT3 CCT4 CCT6A CCT8 CD276 CD2AP CD2BP2 CDC16 CDC20 CDC37 CDC40 CDC42BPB CDC42BPG CDC42EP1 CDC42EP4 CDC5L CDC6 CDCA2 CDCA3 CDCA5 CDCA7L CDCA8 CDK12 CDK7 CDK9 CDKL3 CDKL5 CDR2 CDR2L CDS1 CDS2 CDV3 CDYL CEBPZ CECR2 CELF1 CEND1 CENPA CENPB CENPC CENPE CENPF CENPT CEP152 CEP170 CEP170B CEP43 CEP57 CEP72 CEP76 CERS2 CERS4 CERT1 CETN2 CGN CGNL1 CHAF1A CHAF1B CHAMP1 CHCHD3 CHD1 CHD2 CHD4 CHD7 CHD8 CHERP CHGA CHMP2B CHPF2 CHTOP CIAPIN1 CIT CKAP4 CLASP1 CLASP2 CLASRP CLCC1 CLDN12 CLDN6 CLDN7 CLEC2D CLINT1 CLIP2 CLK1 CLK2 CLK3 CLK4 CLN3 CLN6 CLNS1A CLPX CLSPN CLTA CMIP CMTM1 CMTR1 CNBP CNDP2 CNKSR2 CNNM3 CNNM4 CNOT12 CNOT2 CNOT4 COASY COBL COG3 COG7 COIL COPA COPB2 COPS3 CPD CPED1 CPSF1 CPSF2 CPSF4 CPSF6 CPSF7 CRAMP1 CREB5 CREBBP CRMP1 CROCC CRY2 CSNK1D CSNK1E CSPP1 CSTF2T CSTF3 CTDP1 CTDSPL2 CTNNA1 CTNNA2 CTNNB1 CTNNBL1 CTNND2 CTPS1 CTPS2 CTR9 CTTN CTTNBP2 CUL4B CWC22 CWC25 CWF19L2 CXADR CYB5B DAB2IP DAP DAXX DBF4 DBN1 DBNL DBR1 DCLK1 DCP1B DCPS DDA1 DDB2 DDI2 DDX10 DDX17 DDX18 DDX20 DDX21 DDX23 DDX24 DDX27 DDX41 DDX42 DDX46 DDX5 DDX50 DDX51 DDX54 DDX55 DEAF1 DEK DENND2A DENND4A DENND4C DENR DFFA DGCR8 DHCR7 DHX29 DHX34 DHX57 DHX8 DHX9 DIDO1 DIP2B DIS3L2 DKC1 DLG1 DLG3 DLG5 DLGAP4 DLGAP5 DMAP1 DMXL1 DNAH11 DNAJB6 DNAJC1 DNAJC17 DNAJC19 DNAJC2 DNAJC5 DNAL4 DNM1L DNM2 DNMT1 DNMT3A DNMT3B DNPEP DNTTIP2 DOCK1 DOCK4 DOCK6 DOCK7 DOCK9 DONSON DOT1L DPF2 DPM1 DPPA4 DPYSL2 DPYSL3 DSG2 DSN1 DST DTD1 DTL DTNB DUSP16 DUSP9 DUT DVL3 DYNC1H1 DYNC1I2 DYNC1LI1 DYNC1LI2 DYNC2I1 EAF1 ECT2 EDC3 EDC4 EEF1B2 EEF1D EEF2 EEF2K EEPD1 EFR3A EHBP1 EHMT2 EI24 EIF2A EIF2AK4 EIF2B4 EIF2B5 EIF2S2 EIF3E EIF3G EIF4A1 EIF4B EIF4EBP1 EIF4EBP2 EIF4ENIF1 EIF4G3 EIF5B ELAC2 ELAVL1 ELFN1 ELL ELOA EMD EML4 ENAH ENPP1 ENSA ENTR1 ENTREP3 EP300 EP400 EPB41 EPB41L1 EPB41L2 EPB41L3 EPC1 EPHA1 EPHA2 EPHB4 EPN1 EPN2 EPPK1 EPRS1 EPS15 EPS15L1 ERBB2 ERBB3 ERBIN ERC1 ERCC6 ERCC6L ERICH1 ERMP1 ERRFI1 ESCO2 ESF1 ESPL1 ESS2 ESYT2 ETV6 EVL EXOC1 EXOC2 EXOSC5 EXOSC7 EXOSC9 EYA3 EYS EZH2 F11R FAF1 FAF2 FAM110A FAM117A FAM117B FAM133B FAM169A FAM171A2 FAM186A FAM193A FAM234A FAM234B FAM47E FAM53B FAM53C FAM76B FAM91A1 FANCD2 FANCI FANCM FARP1 FARP2 FASN FASTKD3 FAT1 FAT3 FBL FBXL19 FBXO41 FBXW11 FBXW9 FCHO2 FGD4 FGD5 FGD6 FHDC1 FHOD1 FIP1L1 FKBP15 FKBP4 FKBP5 FLCN FLII FLNA FLT1 FLVCR1 FLYWCH2 FMN2 FMNL2 FNBP1 FNBP1L FNBP4 FNDC3B FOXD3 FOXK2 FOXO1 FRMD4A FRYL FSCN1 FTH1 FTSJ3 FUBP1 FUNDC1 FUS FXR1 FXR2 FXYD7 FYRD1 FYTTD1 FZD5 G3BP2 GAL GALNT7 GAP43 GAPVD1 GARIN6 GARRE1 GATAD2A GATAD2B GBF1 GCC2 GCFC2 GDAP1L1 GFPT1 GFPT2 GGT7 GIGYF1 GINS2 GINS4 GIT1 GJA1 GLCCI1 GLI3 GMPS GNL2 GOLGA4 GOLGA5 GOLPH3 GON4L GPATCH1 GPATCH4 GPATCH8 GPBP1 GPC4 GPM6A GPM6B GPRC5B GPRIN1 GPS1 GPSM1 GPX4 GRAMD1A GRB10 GRHL2 GRIP1 GRIPAP1 GRSF1 GSE1 GTF2F1 GTF2F2 GTF2I GTF3C2 GTF3C3 GTF3C4 GTPBP1 GTSE1 GUCY1A1 GYG2 GYS1 H1-1 H1-10 H1-2 H1-3 H1-4 H1-5 H2AX HABP4 HACD3 HAPSTR1 HARS2 HASPIN HAT1 HAUS6 HCFC1 HDAC2 HDAC7 HDGF HDGFL2 HDLBP HEATR6 HECTD1 HECW2 HELB HELLS HELZ HERC1 HEXIM2 HIC2 HID1 HIGD1A HIRA HIRIP3 HJURP HMG20A HMGA1 HMGA2 HMGCR HMGCS1 HMGN1 HMGN3 HMGXB4 HMOX1 HNRNPA3 HNRNPAB HNRNPC HNRNPH1 HNRNPL HNRNPU HP1BP3 HPS5 HS6ST1 HSD17B4 HSF1 HSP90AB1 HSPD1 HSPH1 HTATSF1 HTT HUWE1 IBTK ICE1 IFI16 IFT172 IGF1R IGF2BP1 IGF2BP2 IGF2BP3 IGF2R IL17RE IL33 ILF3 ILRUN IMPDH2 INCENP ING5 INPP5F INPPL1 INTS12 INTS13 INTS3 INTS9 IQGAP2 IQSEC1 IQSEC2 IRF2BP1 IRF2BP2 IRF2BPL IRF3 IRS2 ISCU ISY1 ITSN1 ITSN2 IWS1 JADE1 JARID2 JMJD1C JMY JPT1 KANSL2 KANSL3 KAT7 KAT8 KATNA1 KBTBD11 KCNJ3 KCNT2 KCTD12 KCTD3 KDM1A KDM1B KDM2A KDM2B KDM4A KDM5A KHDRBS1 KHSRP KIAA0753 KIAA1143 KIAA1217 KIAA1549 KIAA1671 KIAA1958 KIF11 KIF13B KIF15 KIF18B KIF1A KIF1C KIF20A KIF21A KIF23 KIF26A KIF2C KIF4A KIF7 KIFC1 KIZ KLC1 KLC2 KLC3 KLC4 KLF16 KLF3 KLHDC4 KLHDC7A KLRG2 KMT2A KMT2B KMT2D KNL1 KNOP1 KPNA2 KPNA3 KPNA4 KPNA5 KPNA6 KRAS KRI1 KRR1 KSR1 KTN1 L1CAM L1TD1 L3MBTL2 L3MBTL3 LAMTOR1 LARP1 LARP1B LARP4 LARP4B LARP7 LAS1L LASP1 LATS1 LBR LCK LCOR LEMD2 LEMD3 LENG8 LEO1 LEPR LIG1 LIG3 LIMA1 LIMCH1 LIMD2 LIN28A LIN28B LIPE LLGL2 LMNA LMNB1 LMNB2 LMO7 LPIN2 LRATD2 LRBA LRCH4 LRCOL1 LRIG1 LRP1 LRP4 LRRC47 LRRFIP1 LRRFIP2 LRWD1 LSM12 LSM14A LSR LUC7L LUC7L2 LUC7L3 LUZP1 LYAR LYN LZTS2 MACF1 MACIR MACO1 MACROH2A1 MAD1L1 MAF1 MAGED2 MAGI1 MAN1C1 MAN2A1 MAP1A MAP1B MAP1S MAP2 MAP3K1 MAP3K2 MAP3K4 MAP4 MAP7 MAP7D3 MAPK14 MAPK1IP1L MAPK6 MAPKAP1 MAPRE2 MAPT MARCKS MARCKSL1 MARK3 MARVELD2 MAST2 MASTL MATR3 MAVS MAX MBD1 MBD3 MBIP MBOAT7 MCF2L MCL1 MCM2 MCM3 MCM3AP MCM4 MCM6 MCM7 MCPH1 MCRS1 MDC1 MECP2 MED1 MED24 MED26 MED9 MEN1 MEPCE MESD METTL14 METTL16 METTL22 MEX3A MEX3C MEX3D MFAP1 MGA MGME1 MGMT MGRN1 MIA2 MIA3 MICAL3 MICALL1 MID1 MINK1 MIS18BP1 MKI67 MLF2 MLIP MLLT1 MOCOS MON1B MON2 MORC2 MOV10 MPDZ MPHOSPH10 MPHOSPH6 MPHOSPH8 MPZL1 MREG MRGBP MRPL1 MRPL34 MRPS16 MSANTD2 MSI1 MSL3 MTA1 MTA2 MTA3 MTCL1 MTDH MTFR1 MTFR1L MTMR3 MTOR MVD MYBBP1A MYCBP2 MYCN MYEF2 MYH10 MYL11 MYO18A MYO1C MYO5A MYSM1 MZT2B N4BP2 NAA10 NAA15 NAA30 NAF1 NAP1L1 NAP1L4 NASP NAT10 NAV1 NAV2 NBAS NCAM1 NCAPD2 NCAPD3 NCAPG NCAPH NCAPH2 NCBP1 NCBP3 NCK1 NCK2 NCKIPSD NCOA5 NCOR1 NCOR2 NDC1 NDE1 NDRG3 NDUFV1 NECTIN1 NECTIN2 NEDD4L NEFH NEFM NEK1 NEK9 NELFB NEMF NEO1 NES NET1 NEXN NF1 NF2 NFATC2 NFATC2IP NFIL3 NFRKB NFX1 NGDN NGRN NHERF1 NHS NHSL1 NHSL3 NIFK NIPBL NISCH NKAP NLRP2 NMD3 NMNAT1 NMT2 NOB1 NOC2L NOL8 NOLC1 NOM1 NONO NOP14 NOP2 NOP56 NOP58 NOPCHAP1 NOSIP NOTCH2 NOTCH3 NOVA1 NPDC1 NPM1 NPM3 NPY1R NRBP1 NRDC NSD1 NSD2 NSD3 NSFL1C NSMCE3 NSMCE4A NSRP1 NSUN2 NSUN4 NSUN5 NTHL1 NUCB1 NUCKS1 NUCLEOLIN NUDCD2 NUDT5 NUFIP1 NUFIP2 NUMB NUMBL NUP107 NUP153 NUP155 NUP160 NUP188 NUP210 NUP214 NUP35 NUP88 NUP93 NUP98 OBI1 OCIAD1 OCIAD2 OCLN OFD1 OGA OGFR OIP5 OSBP OSBPL11 OSBPL1A OSBPL3 OSBPL5 OSBPL9 OSTF1 OSTM1 OTUD4 OXSR1 PA2G4 PABIR1 PABPN1 PACC1 PACS1 PACSIN3 PAGR1 PAICS PAK1 PAK1IP1 PAK2 PAK4 PALB2 PALLD PALM PALM3 PAN3 PANK2 PAPOLA PAPOLG PARD3 PARG PARN PARP1 PARP2 PARVA PATJ PATL1 PAXBP1 PAXX PBDC1 PBRM1 PBXIP1 PCBP1 PCBP2 PCDH1 PCDH7 PCF11 PCGF6 PCLAF PCM1 PCNP PCSK9 PCYT1A PCYT1B PDAP1 PDCD11 PDCD4 PDCD5 PDCL PDE5A PDIA6 PDLIM4 PDS5A PDS5B PDZD8 PEA15 PEAK1 PELP1 PEX1 PEX14 PEX19 PFAS PFKFB3 PGAM1 PGAM5 PGM1 PGM2L1 PGM3 PGRMC1 PGRMC2 PHACTR2 PHACTR4 PHF12 PHF14 PHF2 PHF20 PHF23 PHF3 PHF6 PHF8 PHIP PHLPP1 PI4K2A PI4KB PIAS1 PIEZO1 PIK3C2A PIMREG PJA1 PKD2 PKN1 PKN2 PKN3 PKP2 PKP3 PKP4 PLAA PLB1 PLCB3 PLCH1 PLEC PLEKHA4 PLEKHA5 PLEKHA6 PLEKHA7 PLEKHF1 PLEKHG3 PLEKHO2 PLK1 PLPP1 PLPP6 PML PNISR PNKP PNN POC5 POGZ POLA1 POLA2 POLD3 POLE4 POLR1D POLR1F POLR1G POLR2A POLR3C POLR3E POLR3G POP1 POU2F1 PPA2 PPFIA1 PPFIBP1 PPHLN1 PPIG PPIL4 PPM1H PPP1R10 PPP1R12A PPP1R12C PPP1R13L PPP1R1B PPP1R35 PPP1R7 PPP2R5D PPP4R2 PPP6R1 PPRC1 PRAG1 PRCC PRDM14 PRDM2 PRKAA1 PRKAB1 PRKAB2 PRKAR1B PRKAR2A PRKAR2B PRKCD PRKCI PRKCQ PRKD2 PRKD3 PRKDC PRKRA PRMT2IP PRMT6 PROSER1 PROSER2 PRP4K PRPF3 PRPF31 PRPF38A PRPF38B PRPF40A PRPF40B PRPF6 PRPSAP2 PRR11 PRR12 PRR14L PRR36 PRRC2A PRRC2B PRRC2C PRRT2 PSEN1 PSIP1 PSMA3 PSMD1 PSMF1 PSMG1 PSPC1 PSRC1 PTBP1 PTBP2 PTDSS1 PTDSS2 PTGDR PTGES3 PTMS PTOV1 PTPN1 PTPN12 PTPN13 PTPN14 PTPN2 PTPN23 PTPN5 PTPRA PTPRU PTPRZ1 PUM1 PUM2 PURB PUS1 PWP1 PWWP2A PXN PYGO2 QRICH1 QSER1 QSOX2 RAB11FIP1 RAB12 RAB1A RAB4A RAB6A RAB8A RABGAP1 RABGGTB RABL6 RAD18 RAD23A RAD23B RAD50 RAD51AP1 RAD54L2 RAF1 RAI14 RALA RALBP1 RALGAPA1 RALGPS2 RALY RAMAC RAN RANBP1 RANBP10 RANBP2 RANBP3 RANGAP1 RAP1GAP2 RAPGEF1 RAPGEF6 RASAL2 RAVER1 RB1 RB1CC1 RBBP5 RBBP6 RBBP8 RBM12B RBM14 RBM15 RBM15B RBM17 RBM25 RBM26 RBM27 RBM33 RBM34 RBM4 RBM5 RBM6 RBMX RBMX2 RBMXL1 RBPJ RCC1 RCC2 RCHY1 RCOR1 RCOR2 REC8 RECQL4 REEP3 REEP4 RELCH REPS1 RER1 RERE RESF1 REST RETREG2 RETREG3 REXO1 REXO4 RFC1 RFFL RFX1 RFX7 RICTOR RIF1 RIMS2 RIOK1 RIOK2 RIPOR1 RLF RLIM RNASEH1 RNF20 RNF31 RNF4 RNF5 RNMT RNPC3 RNPEP ROR1 RPA1 RPAIN RPAP1 RPAP3 RPGR RPL13 RPL14 RPL18A RPL22L1 RPL23A RPL29 RPL30 RPL31 RPL34 RPL37 RPL4 RPLP2 RPP25 RPP30 RPP38 RPRD1B RPRD2 RPS14 RPS17 RPS27 RPS28 RPS3 RPS3A RPS6 RPS6KA1 RPS6KB1 RPS8 RPTOR RPUSD2 RRAGC RRAS2 RRBP1 RREB1 RRP12 RRP15 RRP1B RRP36 RRP8 RRP9 RSBN1 RSBN1L RSF1 RSL1D1 RSRC1 RSRC2 RTF1 RTKN RTN3 RTN4 RTN4R RUNDC1 RYBP SAC3D1 SACK1B SACK1D SACK1F SACK1G SACK1H SAFB SAFB2 SALL2 SALL3 SALL4 SAMD1 SAMHD1 SAP130 SAP30 SAP30BP SART1 SART3 SASH1 SCAF8 SCAMP2 SCAMP3 SCAP SCARF2 SCD SCFD1 SCLY SCML2 SCRIB SDAD1 SDE2 SEC16A SEC24D SEC61B SELENON SEMA4B SEMA6A SEMA6B SENP6 SERBP1 SERINC1 SET SETD1A SETD2 SETDB1 SETX SF1 SF3A1 SF3B1 SF3B2 SFPQ SFSWAP SGIP1 SGO1 SGO2 SGPP1 SGTA SH2B3 SH2D5 SH3BP1 SH3BP4 SH3BP5L SH3GL1 SH3KBP1 SH3PXD2A SH3PXD2B SH3TC2 SHANK2 SHANK3 SHARPIN SHC1 SHROOM2 SHROOM3 SIN3A SIPA1L1 SIPA1L2 SIPA1L3 SIRT1 SIRT6 SKA3 SKP1 SKP2 SLC12A2 SLC12A4 SLC12A7 SLC16A1 SLC16A10 SLC16A2 SLC1A5 SLC20A1 SLC20A2 SLC25A1 SLC25A11 SLC29A1 SLC2A1 SLC2A13 SLC2A3 SLC35A5 SLC35H1 SLC38A1 SLC39A10 SLC39A7 SLC3A2 SLC43A2 SLC45A4 SLC4A1AP SLC4A2 SLC4A7 SLC4A9 SLC7A3 SLC7A5 SLC7A6OS SLC7A8 SLC9A1 SLC9A7 SLCO4C1 SLF2 SLIRP SLK SLTM SLU7 SLX4 SLX4IP SMAD2 SMARCA1 SMARCA2 SMARCA4 SMARCA5 SMARCAD1 SMARCC1 SMARCC2 SMARCD2 SMC1A SMC3 SMC4 SMC5 SMG1 SMG6 SMG8 SNAP23 SNAP91 SNAPC4 SNIP1 SNN SNRNP200 SNRPA SNRPA1 SNRPD2 SNTB1 SNTB2 SNW1 SNX1 SNX17 SNX24 SNX27 SON SORBS1 SORBS2 SORBS3 SORT1 SOX13 SOX15 SOX2 SOX3 SOX4 SP110 SP3 SPAG9 SPART SPDL1 SPECC1 SPEN SPG11 SPG21 SPICE1 SPINDOC SPRY4 SPTBN1 SPTBN2 SPTBN5 SQSTM1 SRA1 SRC SRCAP SREBF2 SREK1IP1 SRF SRFBP1 SRPK1 SRPK2 SRPRA SRRM1 SRRM2 SRRT SRSF1 SRSF10 SRSF7 SRSF9 SSB SSBP4 SSH1 SSH2 SSH3 SSR1 SSRP1 SSX2IP STARD3NL STAT3 STC2 STIM1 STK10 STK11 STK11IP STMN1 STOML2 STON2 STRAP STRIP1 STRN3 STRN4 STT3B STUB1 STX12 STX18 STX1B STX7 STXBP1 SUDS3 SUFU SUMO1 SUPT16H SUPT5H SUPT6H SUPT7L SURF2 SURF6 SUV39H1 SUV39H2 SUZ12 SV2A SVIL SWAP70 SYAP1 SYDE2 SYMPK SYN1 SYN2 SYN3 SZRD1 TACC2 TACC3 TAF1 TAF12 TAF15 TAF1C TAF2 TAF3 TAF6 TALDO1 TAOK1 TARBP2 TASOR2 TBC1D1 TBC1D10B TBC1D15 TBC1D16 TBC1D19 TBC1D4 TBC1D5 TBCB TCEA1 TCEAL4 TCF12 TCF20 TCF3 TCF7L1 TCF7L2 TCOF1 TDP1 TDRD3 TELO2 TERF1 TERF2 TERF2IP TET1 TEX10 TFAM TFAP2C TFAP4 TFDP1 TFE3 TFIP11 TFPT TGFBRAP1 TGOLN2 TGS1 THEMIS2 THOC1 THOC2 THRAP3 TIAM1 TICRR TIMELESS TIMM8A TJAP1 TJP1 TJP2 TJP3 TK1 TLE1 TLE3 TLE4 TLK2 TLN2 TMEM115 TMEM151B TMEM201 TMEM214 TMEM245 TMEM94 TMF1 TMPO TMSB4X TMX2 TNIK TNK1 TNRC6B TOB2 TOE1 TOMM20 TOMM34 TOMM70 TONSL TOP1 TOP2A TOP2B TOPBP1 TOPORS TOR1AIP1 TOX4 TP53 TP53BP1 TP53BP2 TP53I11 TPD52 TPR TPRN TRA2B TRAF4 TRAFD1 TRIM2 TRIM24 TRIM25 TRIM28 TRIM3 TRIM33 TRIM56 TRIM71 TRIOBP TRIP10 TRIP12 TRIT1 TRMT44 TRPC6 TRPT1 TSC2 TSG101 TSLIG2 TSSC4 TTC3 TTC33 TTC7A TTC7B TTF1 TTF2 TTK TTLL12 TUBA1C TXLNA TXLNG TYRO3 U2AF2 U2SURP UBAP2L UBE2C UBE2E2 UBE2E3 UBE2J1 UBE2O UBE4B UBL7 UBN1 UBN2 UBR3 UBR4 UBR5 UBTF UBXN7 UCK2 UFL1 UGP2 UHRF2 ULK1 UNC119B UNC45A UNG UPF1 UPF3B USP1 USP10 USP14 USP15 USP16 USP20 USP24 USP28 USP32 USP34 USP36 USP39 USP42 USP6NL USP7 USP8 USP9X UTF1 UTP14A UTP18 UTP20 UTP3 UTRN VAMP3 VAMP4 VAPB VASH2 VCPIP1 VDAC1 VDAC2 VGLL4 VIRMA VPS4A VPS4B VPS51 VRK3 VRTN WAC WAPL WASHC2C WASHC4 WBP11 WBP4 WDCP WDHD1 WDR11 WDR26 WDR3 WDR33 WDR43 WDR44 WDR48 WDR55 WDR59 WDR62 WDR70 WDR74 WDR75 WDR77 WDR87 WDR91 WEE1 WFS1 WIPI2 WIZ WNK1 WNK2 WRAP53 WRN WRNIP1 WWC2 WWC3 WWP2 WWTR1 XPC XPNPEP1 XPO1 XPO4 XPO6 XPR1 XRCC1 XRN2 YAP1 YBX1 YEATS2 YJU2 YJU2B YRDC YTHDC1 YTHDC2 YTHDF2 YY1 ZBED4 ZBED6 ZBTB10 ZBTB17 ZBTB21 ZBTB3 ZBTB34 ZBTB40 ZBTB44 ZBTB48 ZBTB7A ZC3H11A ZC3H13 ZC3H14 ZC3H15 ZC3H18 ZC3H3 ZC3H4 ZC3HAV1 ZC3HC1 ZCCHC17 ZCCHC2 ZCCHC8 ZCRB1 ZDHHC18 ZDHHC20 ZDHHC5 ZFAND3 ZFC3H1 ZFP36L1 ZFR ZFYVE19 ZFYVE26 ZIC3 ZMYM3 ZMYM4 ZMYND8 ZNF202 ZNF217 ZNF219 ZNF263 ZNF280C ZNF316 ZNF318 ZNF326 ZNF335 ZNF362 ZNF41 ZNF423 ZNF428 ZNF444 ZNF446 ZNF483 ZNF507 ZNF512B ZNF513 ZNF516 ZNF518A ZNF521 ZNF532 ZNF551 ZNF579 ZNF592 ZNF608 ZNF609 ZNF618 ZNF622 ZNF624 ZNF629 ZNF638 ZNF639 ZNF646 ZNF649 ZNF652 ZNF660 ZNF687 ZNF691 ZNF696 ZNF708 ZNF711 ZNF740 ZNF784 ZNF830 ZNF875 ZNHIT3 ZNHIT6 ZNRF2 ZRANB2 ZRSR2 ZSCAN10 ZSCAN21 ZSWIM8 ZWINT ZYX ZZEF1 ZZZ3
